Gene lists read by software from the paper's tables and supplementary files (Rummagene). Names were converted to human gene symbols, whatever the organism studied; row order is not kept.

Genes (5): TRDN DMPK NRG1 OCA2 CP
Column: main.nxml--Item
Caption: Ewes were randomly assigned to 4 dietary treatments (Table 1, **Table 2**)  Nutrient composition (g/kg DM) of forages used for diets as analyzed.1DMCPNEL, Mcal/kgADFNDFTDNLigninCaP

Paper: PMC5941110
